Source: Rummagene, which extracts columns of genes from supplementary tables. Genes are given as human symbols even where the study used another organism, and not in the table's order.

Genes (66): AASS ADAM12 AGPS AP5M1 APC2 AVPR1A CASQ2 CDH2 CEP120 CFAP251 CILP CLUH CPN1 CPXM2 DCN DEF6 DUOX1 EMC1 EP400 FAT4 GDE1 GDNF GPR26 IPO5 KDSR MAP3K5 MED1 MED14 MGAM MID1 MLX MMP2 NDRG1 NIN NPC1 NRG2 OAT PEPD PLK4 RAB3B RGR RNF13 RTF1 SACS SALL1 SCP2 SEC23B SEC24D SIX4 SLC25A15 SLC30A7 SLC39A1 SLC46A1 TAF2 TAS1R1 TBCD TMEM151B TMEM175 TMEM63C TOR4A TTC21B TULP4 UBR2 UGT8 UTP4 VASH1
Column: nwaa002_supplemental_file.docx-18-Gene
Caption: Click here for additional data file

Paper: PMC8289055
